Paper: PMC9636548 (part 3 of 5)
Gene lists read by software from the paper's tables and supplementary files (Rummagene). Names were converted to human gene symbols, whatever the organism studied; row order is not kept.

Column: mmc12.xlsx-Fig1D_Human_Mouse_Scatter-GeneName; mmc12.xlsx-Fig1D_Human_Mouse_Scatter-Human_GeneNames
Caption: ease of reproducibility (Tables S2, S3, S4, S5, S6, S7, S8, S9, S10, S11, **S12**)  Table S12. Differentially expressed phosphoproteins in exercise datasets, related to Figure 4
Genes (110): ACIN1 AFDN AHNAK AKAP13 AKT1S1 ALPK3 ANK2 ARHGDIA ARHGEF2 ARK2N BAG3 CAMK2B CAP2 CAPZB CAVIN1 CAVIN2 CLASP2 CRYAB CSRP3 DDX17 EIF4B EIF4G1 ESYT2 FHOD1 FLNC GPHN HNRNPA3 HSPB1 HSPB8 HTATSF1 HUWE1 IRS1 JPH2 KIF1C LDLRAP1 LEMD2 LMOD2 LNPEP MAPK14 MAPKAPK2 MAPT MARCKS MFF MICALL1 MTDH MTOR MYLK NDRG2 NEXN NFIB NFIX NOS1 NRAP OSBPL11 OSBPL9 OXSR1 PCM1 PCYT1A PDE4A PDHA1 PDLIM1 PHKA1 PHLDB1 PLEC PLEKHF2 PLPP7 PNN PPP1R14A PPP2R5A PRKAA2 RAPGEF2 RCSD1 RIPOR1 RPS6KB2 RPTOR SERBP1 SLC12A2 SLC16A1 SLC20A2 SLC25A4 SMTN SMTNL2 SNAP29 SPAG9 SPEG STBD1 STIM1 STMN1 SVIL SYNM SYNPO SYNPO2 SYNPO2L TAOK1 TBC1D1 TBC1D10B TFEB THOC5 TNNT3 TSC2 TTN UBAP2L USP24 VAPA VIM VIPAS39 WIPF3 XIRP1 YBX3 ZFP36

Column: mmc12.xlsx-Fig1E_MIC_vs_Human_Scatter-GeneName; mmc12.xlsx-Fig1E_MIC_vs_Human_Scatter-Human_GeneNames
Caption: ease of reproducibility (Tables S2, S3, S4, S5, S6, S7, S8, S9, S10, S11, **S12**)  Table S12. Differentially expressed phosphoproteins in exercise datasets, related to Figure 4
Genes (43): ALPK3 ARHGEF2 CAP2 CAPZB CRYAB EIF4G1 FHOD1 FLNC IRS1 KIF1C MAPK14 MAPKAPK2 MAPT MTDH NOS1 OXSR1 PHKA1 PLPP7 PNN PPP2R5A RCSD1 RPS6KB2 SERBP1 SLC20A2 SMTN SMTNL2 SPAG9 SPEG STBD1 STIM1 SVIL SYNM SYNPO SYNPO2 SYNPO2L TNNT3 TSC2 TTN UBAP2L USP24 WIPF3 XIRP1 YBX3

Column: mmc12.xlsx-Fig1E_Daytime_vs_Human_Scatter-GeneName; mmc12.xlsx-Fig1E_Daytime_vs_Human_Scatter-Human_GeneNames
Caption: ease of reproducibility (Tables S2, S3, S4, S5, S6, S7, S8, S9, S10, S11, **S12**)  Table S12. Differentially expressed phosphoproteins in exercise datasets, related to Figure 4
Genes (15): CAPZB HSPB8 MAPT MTDH NDRG2 PHKA1 RCSD1 STBD1 STIM1 SVIL TFEB TTN VAPA WIPF3 XIRP1

Column: mmc12.xlsx-Fig1E_NighttimeVsHuman_Scatter-GeneName; mmc12.xlsx-Fig1E_NighttimeVsHuman_Scatter-Human_GeneNames
Caption: ease of reproducibility (Tables S2, S3, S4, S5, S6, S7, S8, S9, S10, S11, **S12**)  Table S12. Differentially expressed phosphoproteins in exercise datasets, related to Figure 4
Genes (14): CRYAB FHOD1 JPH2 MAPKAPK2 MFF MICALL1 NDRG2 RCSD1 SPEG STBD1 SVIL SYNPO TTN XIRP1

Column: mmc12.xlsx-Fig1E_TreadmillVsHuman_Scatter-GeneName; mmc12.xlsx-Fig1E_TreadmillVsHuman_Scatter-Human_GeneNames
Caption: ease of reproducibility (Tables S2, S3, S4, S5, S6, S7, S8, S9, S10, S11, **S12**)  Table S12. Differentially expressed phosphoproteins in exercise datasets, related to Figure 4
Genes (85): ACIN1 AFDN AHNAK AKAP13 AKT1S1 ALPK3 ANK2 ARHGDIA ARHGEF2 ARK2N BAG3 CAMK2B CAP2 CAPZB CAVIN1 CAVIN2 CLASP2 CRYAB CSRP3 DDX17 EIF4B EIF4G1 ESYT2 FHOD1 FLNC GPHN HNRNPA3 HSPB1 HTATSF1 HUWE1 LDLRAP1 LEMD2 LMOD2 LNPEP MAPT MARCKS MTDH MTOR MYLK NDRG2 NEXN NFIB NFIX NRAP OSBPL11 OSBPL9 OXSR1 PCM1 PCYT1A PDE4A PDHA1 PDLIM1 PHKA1 PHLDB1 PLEC PLEKHF2 PNN PPP1R14A PPP2R5A PRKAA2 RAPGEF2 RIPOR1 RPS6KB2 RPTOR SLC12A2 SLC16A1 SLC25A4 SNAP29 SPAG9 STBD1 STIM1 STMN1 SVIL SYNPO2 TAOK1 TBC1D1 TBC1D10B TFEB THOC5 TTN VAPA VIM VIPAS39 XIRP1 ZFP36

Column: mmc18.xlsx-Molecules_in_PKA_signaling_path-PKA_Pathway_Molecule
Caption: S4, S5, S6, S7, S8, S9, S10, S11, S12, S13, S14, S15, S16, S17, **S18**  Table S18. PKA signaling pathway molecules, related to Figure 2
Genes (152): ADCY1 ADCY6 ADCY7 ADCY8 ADD1 AKAP12 AKAP13 AKAP5 ANAPC1 ANAPC13 ANAPC2 ATF1 ATF4 BAD BRAF CAMK2A CAMK2B CAMK2D CAMK2G CDC16 CDC25C CNGA1 CREB3 CREB5 DHH DUSP16 DUSP22 DUSP26 DUSP3 DUSP4 DUSP5 EYA2 FLNA FLNB FLNC GLI3 GNB4 GNG10 GNG3 GYS1 H1-0 H1-2 H1-3 H1-5 HHAT ITPR1 ITPR2 ITPR3 MAP2K1 MAP2K2 MAPK1 MAPK3 MYH2 MYH4 MYL1 MYL11 MYL12A MYL3 MYL4 MYL6B MYL9 MYLK MYLK2 NFAT5 NFATC2 NFKB1 NFKBIA NGFR NOS3 NTN1 PALM2AKAP2 PDE10A PDE1A PDE1C PDE2A PDE4A PDE4B PDE4C PDE6B PDE6G PGP PHKB PLCB1 PLCB4 PLCG2 PLCH2 PLCL1 PLCL2 PLN PPP1CB PPP1R12A PPP1R14A PPP1R14C PPP1R3A PPP1R3C PPP1R7 PRKACA PRKAG1 PRKAR1A PRKAR1B PRKAR2A PRKCA PRKCB PRKCD PRKCE PRKCH PRKD1 PTCH1 PTEN PTK2 PTK2B PTPN11 PTPN12 PTPN14 PTPN22 PTPN6 PTPRA PTPRC PTPRD PTPRE PTPRJ PTPRK PTPRM PTPRO PTPRQ PTPRR PTPRS PTPRT PXN PYGB PYGM RAF1 RAP1B RHOA ROCK1 ROCK2 RYR2 RYR3 SMO SMPDL3A TCF3 TCF7L1 TCF7L2 TGFB2 TGFBR2 TNNI1 TNNI2 TNNI3 TNS2 TTN YWHAE YWHAH

Column: mmc20.xlsx-S_Fig13_SitesPerProtein-Gene_Name
Caption: S6, S7, S8, S9, S10, S11, S12, S13, S14, S15, S16, S17, S18, S19, **S20**  Table S20. All phosphosites scatterplots, related to Figure 5
Genes (110): ACIN1 AFDN AHNAK AKAP13 AKT1S1 ALPK3 ANK2 ARHGDIA ARHGEF2 ARK2N BAG3 CAMK2B CAP2 CAPZB CAVIN1 CAVIN2 CLASP2 CRYAB CSRP3 DDX17 EIF4B EIF4G1 ESYT2 FHOD1 FLNC GPHN HSPB1 HSPB8 HTATSF1 HUWE1 IRS1 JPH2 KIF1C LDLRAP1 LEMD2 LMOD2 LNPEP MAPK14 MAPKAPK2 MAPT MARCKS MFF MICALL1 MTDH MTFR1L MTOR MYLK NDRG2 NEXN NFIB NFIX NOS1 NRAP OSBPL11 OSBPL9 OXSR1 PCM1 PCYT1A PDE4A PDHA1 PDLIM1 PHKA1 PHLDB1 PLEC PLEKHF2 PLPP7 PNN PPP1R14A PPP2R5A PRKAA2 RAPGEF2 RCSD1 RIPOR1 RPS6KB2 RPTOR SERBP1 SLC12A2 SLC16A1 SLC20A2 SLC25A4 SMTN SMTNL2 SNAP29 SPAG9 SPEG STBD1 STIM1 STMN1 SVIL SYNM SYNPO SYNPO2 SYNPO2L TAOK1 TBC1D1 TBC1D10B TFEB THOC5 TNNT3 TSC2 TTN UBAP2L USP24 VAPA VIM VIPAS39 WIPF3 XIRP1 YBX3 ZFP36

Column: mmc2.xlsx-Fig1A_AmAc_DEpP_Venn-GeneName
Caption: bioinformatics figures are provided as individual excel files for rigor and ease of reproducibility (**Tables S2**)  Table S2. AmAc phosphoproteomic landscape, related to Figure 1
Genes (441): ABCC1 ABCC5 ABRAXAS1 ACACA ACAP2 ACIN1 ACTN3 ADAM17 ADGRA2 ADGRV1 AFAP1 AIMP2 AKAP12 AKAP13 AKT1 ANKRD2 ANXA7 APTX AREL1 ARHGAP29 ARHGEF12 ARHGEF2 ARHGEF5 ARHGEF7 ARID1A ASAP1 ATN1 ATP2B1 ATRX ATXN2L BAD BAG3 BAG6 BAIAP3 BAK1 BASP1 BAZ1B BBX BCL2L13 BCLAF1 BCR BICD2 BNIP3 BNIP3L BOD1L1 BRAF BRD7 C5orf15 CACTIN CAMK2G CAMSAP1 CANX CASC3 CAVIN1 CBFB CBX5 CCDC6 CCDC61 CCDC66 CCT3 CCZ1 CDC42BPB CDK12 CDK14 CDKN1A CDR2L CEP170 CHAMP1 CHD4 CHD7 CIB2 CLASP1 CLK3 CLK4 CMKLR1 CNOT12 COBLL1 CPD CRACD CTNNA1 CTNND1 CTTN DAPK2 DBN1 DBNDD2 DCAF10 DCAF6 DCK DCLK1 DCXR DDA1 DDX27 DEK DES DIDO1 DLC1 DMXL1 DNAJC1 DOCK11 DOCK8 DOK1 DST DVL2 EBNA1BP2 ECM1 EEF1D EEF2K EHD2 EIF2B5 EIF3B EIF3G EIF4G1 EIF5B ENO1 EPB41L3 EPHA2 ERBIN ESRRA EXOSC9 FARP1 FGD6 FHL2 FHOD1 FILIP1L FLCN FLNB FNBP1L FOSL2 FOXC2 FRMPD1 FXR1 GJA1 GOLIM4 GOLM2 GPATCH1 GPRC5B GTPBP1 GYS1 GZF1 H1-1 H1-3 H1-5 H2BC12 H2BC14 H2BC3 H2BC9 HDAC4 HDAC5 HDAC7 HDAC9 HDGF HDGFL2 HEATR6 HIVEP2 HMGA1 HMGN1 HNRNPA3 HNRNPD HNRNPU HOXC9 HP1BP3 HSP90AB1 HSPG2 HTATSF1 HYCC1 HYOU1 IFFO2 IFT54 IKBKB IMMT INPP5F INTS1 IRF2BP1 IRS2 ITGA7 JAK2 JMJD1C JPH1 KDM2B KDM4B KDM5C KIF18B KIF23 KLC1 KRI1 LARP1 LARP7 LIN37 LLGL1 LMNTD1 LPIN2 LRP1 LRRFIP1 LUC7L3 MACF1 MAP1A MAP1B MAP2 MAP2K2 MAP4 MAP4K4 MAP7D1 MARCHF8 MARCKS MARCKSL1 MATR3 MCM2 MED13L MIA3 MIER1 MKI67 MPRIP MRC2 MSH6 MTA2 MTCL1 MTDH MTRES1 MYBBP1A MYBL2 MYCBP2 MYH9 MYO5A MYO9A NAA38 NAB2 NCBP1 NCOA1 NCOA5 NEK4 NEMF NES NEXN NHERF1 NOLC1 NOP56 NRBP1 NUCKS1 OSBPL11 OSBPL8 PABIR1 PACS2 PAK2 PALLD PALM PARN PARVA PBRM1 PCM1 PCYT1A PDHA1 PDS5B PGAM1 PHACTR4 PHF10 PHF14 PHLDB1 PHRF1 PI4KB PLCL1 PLCL2 PLEC PLEKHH2 PLEKHO2 PLXDC2 PNISR POLR2A PPFIBP1 PPHLN1 PPIG PPP1R18 PPP1R2 PPP1R7 PPP4R2 PRICKLE1 PRKAB2 PRKAR1A PRKCA PRP4K PRPF40A PRR12 PRUNE2 PSIP1 PSMF1 PTMS PTPN12 PTPN14 PUM2 PURB PXN RAB11FIP1 RAB40C RABL6 RANBP2 RASGRP2 RB1CC1 RBM10 RBM20 RBM26 RBM39 RBSN RCOR1 REM1 REPS1 RER1 RETREG2 RFC2 RIC1 RNF169 RNPC3 RPAP3 RPL15 RPLP0 RPLP1 RPS14 RPS27 RPS6 RRP9 RTN4 RUNDC3A RXRB RYBP SAAL1 SACK1H SAP130 SART1 SCAF1 SCARF2 SEC31A SEC62 SENP7 SEPTIN11 SEPTIN2 SEPTIN7 SERBP1 SETD2 SF1 SFMBT1 SH2B3 SH3BP4 SH3BP5L SH3KBP1 SH3PXD2A SHC1 SIPA1L1 SLC15A4 SLC16A1 SLC26A11 SLC33A1 SLK SMARCAD1 SMARCC2 SND1 SNTA1 SORBS1 SP1 SPECC1 SPEG SPEN SPICE1 SPTAN1 SRRM1 SRRM2 SRSF1 SRSF5 SRSF6 SRSF7 STAG2 STK3 STX4 STX7 SUDS3 SUMO1 SUN2 SVIL SYDE1 SYNC TAF6 TANC2 TANGO6 TBC1D15 TCF20 TCOF1 TEX2 TFIP11 TGFBR2 THRAP3 TIPRL TJP1 TLN1 TLN2 TMEM119 TMEM184B TMEM245 TMPO TNFAIP3 TNS2 TOP2B TP53BP2 TPD52 TPD52L2 TRA2A TRA2B TRIM28 TTN UBAP2L UBR4 UBXN6 UFD1 UIMC1 UQCC4 USP10 USP20 USP47 USP9X VAMP2 VAMP3 VCAN VDAC1 VIRMA VPS4A WAPL WDR33 WDR77 XIRP1 XIRP2 XYLT1 YBX3 ZC3H13 ZC3H18 ZC3HC1 ZDHHC5 ZEB1 ZFP36L2 ZMYM4 ZNF48 ZNF516 ZNF592 ZNF609 ZNF768 ZSWIM8

Column: mmc10.xlsx-Fig_3C_Late_Increase-Molecules
Caption: rigor and ease of reproducibility (Tables S2, S3, S4, S5, S6, S7, S8, S9, **S10**)  Table S10. Cluster IPA pathways, related to Figure 3
Genes (7): ADGRA2 CDKN1B MED13L PARN RPS6 SLC16A1 SORBS1

Column: mmc10.xlsx-Fig_3D_Late_Decrease-Molecules
Caption: rigor and ease of reproducibility (Tables S2, S3, S4, S5, S6, S7, S8, S9, **S10**)  Table S10. Cluster IPA pathways, related to Figure 3
Genes (11): ADD1 ATRX CANX CDK12 HP1BP3 MAP1B MPRIP PARN RTN4 SRSF1 VPS4A

Column: mmc10.xlsx-Fig_3E_Transient_Change-Molecules
Caption: rigor and ease of reproducibility (Tables S2, S3, S4, S5, S6, S7, S8, S9, **S10**)  Table S10. Cluster IPA pathways, related to Figure 3
Genes (5): CRK IRS2 PML TJP2 UIMC1

Column: mmc7.xlsx-S_Fig4A_PKA_AmAc_Atac_Rna_Prot-Genes_in_the_Protein_Kinase_A_Signaling_network
Caption: excel files for rigor and ease of reproducibility (Tables S2, S3, S4, S5, S6, **S7**)  Table S7. AmAc PKA heatmaps, related to Figure 2
Genes (141): ADCY6 ADCY7 ADCY8 AKAP12 AKAP13 AKAP5 ANAPC1 ANAPC10 ANAPC13 ANAPC2 ATF1 ATF4 CAMK2A CAMK2B CAMK2D CAMK2G CDC14B CDC16 CDC25B CDC25C CNGA1 CREB3 CREB3L1 CREB5 DUSP10 DUSP16 DUSP22 DUSP4 DUSP5 DUSP8 EYA1 EYA2 FLNA FLNB FLNC GLI3 GNB4 GNG2 GNG5 GNG7 GYS1 H1-0 H1-2 H1-3 HHAT ITPR1 ITPR2 ITPR3 MAP2K2 MAP3K1 MAPK1 MYH10 MYH2 MYL1 MYL11 MYL12A MYL12B MYL3 MYL4 MYL6B MYL9 MYLK MYLK2 NAPEPLD NFAT5 NFATC2 NFKB1 NFKBIA NGFR NTN1 PDE10A PDE1A PDE1B PDE1C PDE2A PDE3B PDE4A PDE4B PDE4C PDE6B PDE8A PGP PHKB PLCB1 PLCG2 PLCL2 PLN PPP1CB PPP1R14C PPP1R3C PRKACA PRKAG1 PRKAR1A PRKAR2A PRKCD PRKCH PRKD1 PTCH1 PTEN PTK2 PTK2B PTPN14 PTPN21 PTPN22 PTPN4 PTPN6 PTPRA PTPRD PTPRE PTPRJ PTPRK PTPRM PTPRO PTPRQ PTPRR PTPRS PTPRT PXN PYGB PYGM RAF1 RAP1B RHOA ROCK1 RYR1 RYR2 SMO SMPDL3A SMPDL3B TCF3 TCF7L1 TCF7L2 TGFB2 TGFB3 TGFBR2 TNNI1 TNNI2 TNNI3 VASP YWHAB YWHAH

Column: mmc7.xlsx-S_Fig4B_PKA_AmAc_phosphoProt-Genes_in_the_Protein_Kinase_A_Signaling_network
Caption: excel files for rigor and ease of reproducibility (Tables S2, S3, S4, S5, S6, **S7**)  Table S7. AmAc PKA heatmaps, related to Figure 2
Genes (39): ADD1 ADD3 AKAP12 AKAP13 ANAPC1 BAD BRAF CAMK2D CAMK2G CDC23 CTNNB1 DUSP4 EYA1 FLNA FLNC GSK3A GYS1 H1-0 H1-2 H1-3 MAP2K2 MTMR3 MYH10 MYL12A NFKB2 PLCB3 PLCL1 PLCL2 PPP1R12A PPP1R7 PRKAR1A PRKAR2B PRKCA PTPN12 PTPN14 PXN TCF4 TNS2 TTN

Column: mmc9.xlsx-S_Fig_6_All_Venns-Molecule_Name
Caption: for rigor and ease of reproducibility (Tables S2, S3, S4, S5, S6, S7, S8, **S9**)  Table S9. Molecules shared between pathways, related to Figure 3
Genes (706): ACLY ACP1 ACP4 ACTR2 ACTR3 ADCY1 ADCY10 ADCY2 ADCY3 ADCY4 ADCY5 ADCY6 ADCY7 ADCY8 ADCY9 ADD1 ADD2 ADD3 AFDN AKAP1 AKAP10 AKAP11 AKAP12 AKAP13 AKAP14 AKAP17A AKAP3 AKAP4 AKAP5 AKAP6 AKAP7 AKAP8 AKAP9 AKT1 AKT2 AKT3 ANAPC1 ANAPC10 ANAPC11 ANAPC13 ANAPC2 ANAPC4 ANAPC5 ANAPC7 AP1B1 AP1G2 AP2A1 AP2A2 AP2B1 AP2M1 AP2S1 APEX1 APOE ARHGEF7 ARPC1A ARPC1B ARPC2 ARPC3 ARPC4 ARPC5 ARPC5L ASIC1 ASIC2 ASIC3 ATF1 ATF2 ATF4 BAD BDNF BET1L BRAF CACNA1B CACNA1C CACNA2D1 CACNA2D2 CACNB1 CACNB2 CACNB3 CACNB4 CADM1 CALML5 CAMK2A CAMK2B CAMK2D CAMK2G CAMK4 CBL CDC14B CDC16 CDC23 CDC25A CDC25B CDC25C CDC26 CDC27 CDC42 CDH1 CDH10 CDH11 CDH12 CDH13 CDH15 CDH16 CDH17 CDH18 CDH19 CDH2 CDH20 CDH22 CDH23 CDH24 CDH26 CDH3 CDH4 CDH5 CDH6 CDH7 CDH8 CDH9 CDK5 CDKN3 CFL1 CHN1 CHP1 CHUK CLASP2 CNGA1 CNGA2 CNGA3 CNGA4 CNGB1 CNGB3 CNTNAP1 CNTNAP2 COMP CPLX1 CPLX2 CPLX3 CPLX4 CREB1 CREB3 CREB3L1 CREB3L2 CREB3L3 CREB3L4 CREB5 CREBBP CREM CRK CRKL CTNNB1 CTNND1 DAB1 DCC DHH DLG4 DNAJC5 DUSP1 DUSP10 DUSP11 DUSP12 DUSP15 DUSP16 DUSP18 DUSP2 DUSP21 DUSP22 DUSP26 DUSP3 DUSP4 DUSP5 DUSP6 DUSP7 DUSP8 DUSP9 EBI3 EFNA1 EFNA2 EFNA3 EFNA4 EFNA5 EFNB1 EFNB2 EFNB3 EIF2B1 EIF2B2 EIF2B3 EIF2B4 EIF2B5 EIF4E EIF4EBP1 EIF4EBP2 EIF4EBP3 ELK1 ENPP6 EP300 EPHA1 EPHA10 EPHA2 EPHA3 EPHA4 EPHA5 EPHA6 EPHA7 EPHA8 EPHB1 EPHB2 EPHB3 EPHB4 EPHB6 EPM2A ERAS EYA1 EYA2 EYA3 FARP1 FGR FICD FLNA FLNB FLNC FOXO1 FOXO3 FOXO4 FYN GAB1 GDE1 GDPD1 GDPD3 GLI3 GNA11 GNA13 GNA14 GNA15 GNAI1 GNAI2 GNAI3 GNAQ GNAS GNB1 GNB1L GNB2 GNB3 GNB4 GNB5 GNG10 GNG11 GNG12 GNG13 GNG2 GNG3 GNG4 GNG5 GNG7 GOSR1 GOSR2 GPAA1 GRB10 GRB2 GRIA1 GRIA2 GRIA3 GRIA4 GRIN1 GRIN2A GRIN2B GRIN2C GRIN2D GRIN3A GRIN3B GRINA GRK1 GRK7 GRM1 GRM2 GRM3 GRM4 GRM5 GRM6 GRM7 GRM8 GSK3A GSK3B GUCY1A1 GUCY1B1 GYS1 GYS2 H1-0 H1-1 H1-10 H1-2 H1-3 H1-4 H1-5 H1-6 H2BW2 H3-4 H3C14 H3C3 HCK HHAT HNF1A HRAS HSPA8 HSPG2 IARS1 IHH INPP5B INPP5D INPP5F INPP5J INPP5K INPPL1 INS INSR IRS4 ITPR1 ITPR2 ITPR3 ITSN1 ITSN2 JAK1 JAK2 KALRN KDELR1 KDELR2 KDELR3 KRAS LCK LEF1 LIMK1 LIPE LRP1 LRP8 LRRTM2 LYN MAP1B MAP2K1 MAP2K2 MAP3K1 MAPK1 MAPK14 MAPK3 MAPK8 MAPT MARCKS MPPE1 MPPED2 MRAS MTMR3 MTOR MYH10 MYH2 MYH4 MYL1 MYL10 MYL11 MYL12A MYL12B MYL2 MYL3 MYL4 MYL5 MYL6 MYL6B MYL7 MYL9 MYLK MYLK2 MYLK3 NAP1L1 NAP1L4 NAPA NAPB NAPEPLD NAPG NECTIN1 NECTIN3 NFAT5 NFATC1 NFATC2 NFATC3 NFATC4 NFKB1 NFKB2 NFKBIA NFKBIB NFKBID NFKBIE NGFR NLGN1 NLGN2 NLGN3 NLGN4X NLGN4Y NOS3 NOTUM NRAS NRXN1 NRXN2 NRXN3 NSF NTN1 NTRK2 OCRL OPN1SW PAFAH1B1 PAK1 PALM2AKAP2 PDE10A PDE11A PDE12 PDE1A PDE1B PDE1C PDE2A PDE3A PDE3B PDE4A PDE4B PDE4C PDE4D PDE5A PDE6A PDE6B PDE6C PDE6D PDE6G PDE6H PDE7A PDE7B PDE8A PDE8B PDE9A PDIA3 PDPK1 PGP PHKA2 PHKB PHKG1 PHKG2 PIK3C2A PIK3C2B PIK3C2G PIK3C3 PIK3CA PIK3CB PIK3CD PIK3CG PIK3R1 PIK3R2 PIK3R3 PIK3R4 PIK3R5 PIK3R6 PLCB1 PLCB2 PLCB3 PLCB4 PLCD1 PLCD3 PLCD4 PLCE1 PLCG1 PLCG2 PLCH1 PLCH2 PLCL1 PLCL2 PLCZ1 PLD6 PLN PNPLA8 PPP1CA PPP1CB PPP1CC PPP1R10 PPP1R11 PPP1R12A PPP1R14A PPP1R14B PPP1R14C PPP1R14D PPP1R1A PPP1R1B PPP1R3A PPP1R3C PPP1R3D PPP1R7 PPP3CA PPP3CB PPP3CC PPP3R1 PPP3R2 PRKACA PRKACB PRKACG PRKAG1 PRKAG2 PRKAR1A PRKAR1B PRKAR2A PRKAR2B PRKCA PRKCB PRKCD PRKCE PRKCG PRKCH PRKCI PRKCQ PRKCZ PRKD1 PRKD3 PTCH1 PTCH2 PTEN PTGS2 PTK2 PTK2B PTP4A1 PTPDC1 PTPN1 PTPN11 PTPN12 PTPN13 PTPN14 PTPN18 PTPN2 PTPN21 PTPN22 PTPN23 PTPN3 PTPN4 PTPN5 PTPN6 PTPN7 PTPN9 PTPRA PTPRB PTPRC PTPRD PTPRE PTPRF PTPRG PTPRH PTPRJ PTPRK PTPRM PTPRN PTPRO PTPRQ PTPRR PTPRS PTPRT PTPRU PTPRZ1 PXN PYGB PYGL PYGM RAB3A RAB5A RAB5B RAB5C RAC1 RAF1 RALA RALB RAP1A RAP1B RAP2A RAP2B RAPGEF1 RAPGEF3 RASD1 RASD2 RASGRF1 RASGRP1 RASGRP2 REL RELA RELB RELN RHO RHOA RHOQ ROCK1 ROCK2 RPS6KA1 RPS6KB1 RPS6KB2 RPTOR RRAS RRAS2 RYR1 RYR2 RYR3 SCNN1A SCNN1B SCNN1G SFN SGK1 SGTA SHC1 SHC2 SHC3 SHE SHF SHH SIRPA SLC2A4 SMAD3 SMAD4 SMO SMPDL3A SMPDL3B SNAP25 SNCA SNCB SNCG SOCS3 SOS1 SOS2 SRC STX16 STX1A STX1B STX4 STXBP1 STXBP2 STXBP3 STXBP4 STXBP5 STXBP6 SYN1 SYN2 SYN3 SYNGAP1 SYNJ1 SYNJ2 SYT1 SYT10 SYT11 SYT12 SYT13 SYT14 SYT15 SYT16 SYT17 SYT2 SYT3 SYT4 SYT5 SYT6 SYT7 SYT8 SYT9 TCF3 TCF4 TCF7 TCF7L1 TCF7L2 TDP2 TGFB1 TGFB2 TGFB3 TGFBR1 TGFBR2 TH THBS1 THBS2 THBS3 THBS4 TIAM1 TIMM50 TLN1 TNNI1 TNNI2 TNNI3 TNS2 TRIP10 TSC1 TSC2 TTN TULP2 UBASH3B UNC13A VAMP2 VAMP3 VASP VLDLR VTI1A VTI1B WAS WASF1 WASL WDTC1 YES1 YKT6 YWHAB YWHAE YWHAG YWHAH YWHAQ YWHAZ

Column: mmc23.xlsx-S_Fig_15B_OxPhos_DPPS_Heatmap-Human_GeneNames
Caption: S9, S10, S11, S12, S13, S14, S15, S16, S17, S18, S19, S20, S21, S22, **S23**  Table S23. Mitochondrial and senescence heatmaps, related to Figure 6
Genes (5): ACADVL BCKDHA IMMT PDHA1 SLC25A4

Column: mmc23.xlsx-S_Fig_15_D_Senescence_Heatmap-Human_GeneNames
Caption: S9, S10, S11, S12, S13, S14, S15, S16, S17, S18, S19, S20, S21, S22, **S23**  Table S23. Mitochondrial and senescence heatmaps, related to Figure 6
Genes (24): AAK1 BAG3 CAVIN1 CRTC1 FXR1 GAPDH HSPB1 IRS1 LDLRAP1 MAP2K4 MAPK12 MAPK14 MAPKAPK2 MAST1 MINK1 MTOR MYLK PRKAA2 RPS6KA3 SENP7 SLC16A7 SUN1 TNIK ZFP36

Column: mmc23.xlsx-S_Fig15_E_PKA_SNARE_Syn_Venn-Molecule_Name
Caption: S9, S10, S11, S12, S13, S14, S15, S16, S17, S18, S19, S20, S21, S22, **S23**  Table S23. Mitochondrial and senescence heatmaps, related to Figure 6
Genes (684): ACP1 ACP4 ACTR2 ACTR3 ADCY1 ADCY10 ADCY2 ADCY3 ADCY4 ADCY5 ADCY6 ADCY7 ADCY8 ADCY9 ADD1 ADD2 ADD3 AFDN AGFG1 AKAP1 AKAP10 AKAP11 AKAP12 AKAP13 AKAP14 AKAP17A AKAP3 AKAP4 AKAP5 AKAP6 AKAP7 AKAP8 AKAP9 AKT1 AKT2 AKT3 ANAPC1 ANAPC10 ANAPC11 ANAPC13 ANAPC2 ANAPC4 ANAPC5 ANAPC7 AP1B1 AP1G2 AP2A1 AP2A2 AP2B1 AP2M1 AP2S1 APEX1 APOE ARHGEF7 ARPC1A ARPC1B ARPC2 ARPC3 ARPC4 ARPC5 ARPC5L ATF1 ATF2 ATF4 BAD BDNF BET1L BRAF CACNA1B CACNA2D1 CACNA2D2 CACNB1 CACNB2 CACNB3 CACNB4 CADM1 CALML5 CAMK2A CAMK2B CAMK2D CAMK2G CAMK4 CDC14B CDC16 CDC23 CDC25A CDC25B CDC25C CDC26 CDC27 CDC42 CDH1 CDH10 CDH11 CDH12 CDH13 CDH15 CDH16 CDH17 CDH18 CDH19 CDH2 CDH20 CDH22 CDH23 CDH24 CDH26 CDH3 CDH4 CDH5 CDH6 CDH7 CDH8 CDH9 CDK5 CDKN3 CFL1 CHN1 CHP1 CHUK CLASP2 CNGA1 CNGA2 CNGA3 CNGA4 CNGB1 CNGB3 CNTNAP1 CNTNAP2 COMP CPLX1 CPLX2 CPLX3 CPLX4 CREB1 CREB3 CREB3L1 CREB3L2 CREB3L3 CREB3L4 CREB5 CREBBP CREM CRK CRKL CTNNB1 CTNND1 DAB1 DCC DHH DLG4 DNAJC5 DUSP1 DUSP10 DUSP11 DUSP12 DUSP15 DUSP16 DUSP18 DUSP2 DUSP21 DUSP22 DUSP26 DUSP3 DUSP4 DUSP5 DUSP6 DUSP7 DUSP8 DUSP9 EBI3 EFNA1 EFNA2 EFNA3 EFNA4 EFNA5 EFNB1 EFNB2 EFNB3 EIF4EBP1 EIF4EBP2 EIF4EBP3 ELK1 ENPP6 EPHA1 EPHA10 EPHA2 EPHA3 EPHA4 EPHA5 EPHA6 EPHA7 EPHA8 EPHB1 EPHB2 EPHB3 EPHB4 EPHB6 EPM2A ERAS EYA1 EYA2 EYA3 FARP1 FGR FICD FLNA FLNB FLNC FYN GDE1 GDPD1 GDPD3 GLI3 GNA13 GNAI1 GNAI2 GNAI3 GNAQ GNAS GNB1 GNB1L GNB2 GNB3 GNB4 GNB5 GNG10 GNG11 GNG12 GNG13 GNG2 GNG3 GNG4 GNG5 GNG7 GOSR1 GOSR2 GPAA1 GRB2 GRIA1 GRIA2 GRIA3 GRIA4 GRIN1 GRIN2A GRIN2B GRIN2C GRIN2D GRIN3A GRIN3B GRINA GRK1 GRK7 GRM1 GRM2 GRM3 GRM4 GRM5 GRM6 GRM7 GRM8 GSK3A GSK3B GUCY1A1 GUCY1B1 GYS1 GYS2 H1-0 H1-1 H1-10 H1-2 H1-3 H1-4 H1-5 H1-6 H2BW2 H3-4 H3C14 H3C3 HCK HHAT HNF1A HRAS HSPA8 HSPG2 IHH ITPR1 ITPR2 ITPR3 ITSN1 ITSN2 KALRN KDELR1 KDELR2 KDELR3 KRAS LCK LEF1 LIMK1 LIPE LRP1 LRP8 LRRTM2 LYN MAP1B MAP2K1 MAP2K2 MAP3K1 MAPK1 MAPK14 MAPK3 MAPT MARCKS MPPE1 MPPED2 MRAS MTMR3 MTOR MYH1 MYH10 MYH11 MYH13 MYH14 MYH2 MYH3 MYH4 MYH6 MYH7 MYH7B MYH8 MYH9 MYL1 MYL10 MYL11 MYL12A MYL12B MYL2 MYL3 MYL4 MYL5 MYL6 MYL6B MYL7 MYL9 MYLK MYLK2 MYLK3 MYO10 MYO18A MYO18B MYO1A MYO1H MYO5C NAP1L1 NAP1L4 NAPA NAPB NAPEPLD NAPG NECTIN1 NECTIN3 NFAT5 NFATC1 NFATC2 NFATC3 NFATC4 NFKB1 NFKB2 NFKBIA NFKBIB NFKBID NFKBIE NGFR NLGN1 NLGN2 NLGN3 NLGN4X NLGN4Y NOS3 NOTUM NRAS NRXN1 NRXN2 NRXN3 NSF NTN1 NTRK2 OPN1SW PAFAH1B1 PAK1 PALM2AKAP2 PDE10A PDE11A PDE12 PDE1A PDE1B PDE1C PDE2A PDE3A PDE3B PDE4A PDE4B PDE4C PDE4D PDE5A PDE6A PDE6B PDE6C PDE6D PDE6G PDE6H PDE7A PDE7B PDE8A PDE8B PDE9A PDIA3 PGP PHKA2 PHKB PHKG1 PHKG2 PIK3C2A PIK3C2B PIK3C2G PIK3C3 PIK3CA PIK3CB PIK3CD PIK3CG PIK3R1 PIK3R2 PIK3R3 PIK3R4 PIK3R5 PIK3R6 PLCB1 PLCB2 PLCB3 PLCB4 PLCD1 PLCD3 PLCD4 PLCE1 PLCG1 PLCG2 PLCH1 PLCH2 PLCL1 PLCL2 PLCZ1 PLD6 PLN PNPLA8 PPP1CA PPP1CB PPP1CC PPP1R10 PPP1R11 PPP1R12A PPP1R14A PPP1R14B PPP1R14C PPP1R14D PPP1R1B PPP1R3A PPP1R3C PPP1R3D PPP1R7 PPP3CA PPP3CB PPP3CC PPP3R1 PPP3R2 PRKACA PRKACB PRKACG PRKAG1 PRKAG2 PRKAR1A PRKAR1B PRKAR2A PRKAR2B PRKCA PRKCB PRKCD PRKCE PRKCG PRKCH PRKCI PRKCQ PRKCZ PRKD1 PRKD3 PTCH1 PTCH2 PTEN PTGS2 PTK2 PTK2B PTP4A1 PTPDC1 PTPN1 PTPN11 PTPN12 PTPN13 PTPN14 PTPN18 PTPN2 PTPN21 PTPN22 PTPN23 PTPN3 PTPN4 PTPN5 PTPN6 PTPN7 PTPN9 PTPRA PTPRB PTPRC PTPRD PTPRE PTPRF PTPRG PTPRH PTPRJ PTPRK PTPRM PTPRN PTPRO PTPRQ PTPRR PTPRS PTPRT PTPRU PTPRZ1 PXN PYGB PYGL PYGM RAB11A RAB1A RAB22A RAB27A RAB2A RAB39A RAB3A RAB5A RAB5B RAB5C RAB6A RAB7A RAB8A RAB9B RAC1 RAF1 RALA RALB RAP1A RAP1B RAP2A RAP2B RAPGEF1 RASD1 RASD2 RASGRF1 RASGRP1 RASGRP2 REL RELA RELB RELN RHO RHOA RIMS1 ROCK1 ROCK2 RPS6KB1 RPS6KB2 RRAS RRAS2 RYR1 RYR2 RYR3 SFN SGTA SHC1 SHC2 SHC3 SHE SHF SHH SIRPA SMAD3 SMAD4 SMO SMPDL3A SMPDL3B SNAP23 SNAP25 SNAP29 SNAP91 SNCA SNCB SNCG SOS1 SOS2 SRC STX16 STX1A STX1B STXBP1 STXBP2 STXBP3 STXBP4 STXBP5 STXBP6 SYN1 SYN2 SYN3 SYNGAP1 SYT1 SYT10 SYT11 SYT12 SYT13 SYT14 SYT15 SYT16 SYT17 SYT2 SYT3 SYT4 SYT5 SYT6 SYT7 SYT8 SYT9 TCF3 TCF4 TCF7 TCF7L1 TCF7L2 TDP2 TGFB1 TGFB2 TGFB3 TGFBR1 TGFBR2 TH THBS1 THBS2 THBS3 THBS4 TIAM1 TIMM50 TLN1 TNNI1 TNNI2 TNNI3 TNS2 TTN TULP2 UBASH3B UNC13A VAMP2 VAMP3 VASP VLDLR VTI1A VTI1B WAS WASF1 WASL WDTC1 YES1 YKT6 YWHAB YWHAE YWHAG YWHAH YWHAQ YWHAZ

Column: mmc23.xlsx-S_Fig_15_E_APRIL_ERK_MAPK-Molecule_Name
Caption: S9, S10, S11, S12, S13, S14, S15, S16, S17, S18, S19, S20, S21, S22, **S23**  Table S23. Mitochondrial and senescence heatmaps, related to Figure 6
Genes (317): ARAF ATF1 ATF2 ATF4 BAD BCAR1 BORCS8-MEF2B BRAF CDC25B CHUK CREB1 CREB3 CREB3L1 CREB3L2 CREB3L3 CREB3L4 CREB5 CREBBP CRK CRKL DAXX DDIT3 DOCK1 DUSP1 DUSP10 DUSP2 DUSP4 DUSP6 DUSP9 EEF2K EIF4E EIF4EBP1 ELF1 ELF2 ELF3 ELF4 ELF5 ELK1 ELK3 ELP1 ERAS ESR1 ETS1 ETS2 FADD FAS FASLG FOS FYN GRB2 H3-4 H3C14 H3C3 HMGN1 HRAS HSPB1 HSPB2 HSPB3 HSPB7 IKBKB IKBKE IKBKG IL18 IL18RAP IL1A IL1B IL1R1 IL1R2 IL1RAP IL1RAPL1 IL1RAPL2 IL1RN IL33 IL33R IL36A IL36B IL36G IL36R IL36RN IL37 IL38 IRAK1 IRAK2 IRAK3 IRAK4 ITGA1 ITGA10 ITGA11 ITGA2 ITGA2B ITGA3 ITGA4 ITGA5 ITGA6 ITGA7 ITGA8 ITGA9 ITGAD ITGAE ITGAL ITGAM ITGAV ITGAX ITGB1 ITGB2 ITGB3 ITGB4 ITGB5 ITGB6 ITGB7 ITGB8 JMJD7-PLA2G4B JUN KRAS KSR1 LAMTOR3 MAP2K1 MAP2K2 MAP2K3 MAP2K4 MAP2K6 MAP2K7 MAP3K1 MAP3K14 MAP3K5 MAP3K7 MAP4K1 MAPK1 MAPK10 MAPK11 MAPK12 MAPK13 MAPK14 MAPK3 MAPK8 MAPK9 MAPKAPK2 MAPKAPK3 MAPKAPK5 MAPT MAX MEF2A MEF2B MEF2C MEF2D MKNK1 MKNK2 MOS MRAS MYC MYCN NFAT5 NFATC1 NFATC2 NFATC3 NFATC4 NFKB1 NFKB2 NFKBIA NFKBIB NFKBID NFKBIE NRAS PAK1 PAK2 PAK3 PAK4 PAK5 PAK6 PIK3C2A PIK3C2B PIK3C2G PIK3C3 PIK3CA PIK3CB PIK3CD PIK3CG PIK3R1 PIK3R2 PIK3R3 PIK3R4 PIK3R5 PIK3R6 PLA2G10 PLA2G12A PLA2G12B PLA2G1B PLA2G2A PLA2G2D PLA2G2E PLA2G2F PLA2G3 PLA2G4A PLA2G4B PLA2G4C PLA2G4D PLA2G4E PLA2G4F PLA2G5 PLA2G6 PLCG1 PLCG2 PPARG PPM1J PPM1L PPP1CA PPP1CB PPP1CC PPP1R10 PPP1R11 PPP1R12A PPP1R14A PPP1R14B PPP1R14C PPP1R14D PPP1R3A PPP1R3C PPP1R3D PPP1R7 PPP2CA PPP2CB PPP2R1A PPP2R1B PPP2R2A PPP2R2B PPP2R2C PPP2R3A PPP2R3B PPP2R5A PPP2R5B PPP2R5C PPP2R5D PPP2R5E PRKACA PRKACB PRKACG PRKAG1 PRKAG2 PRKAR1A PRKAR1B PRKAR2A PRKAR2B PRKCA PRKCB PRKCD PRKCE PRKCG PRKCI PTK2 PTK2B PTPA PXN RAC1 RAC2 RAC3 RAF1 RALA RALB RAP1A RAP1B RAP2A RAP2B RAPGEF1 RAPGEF3 RAPGEF4 RASD1 RASD2 REL RELA RELB RPS6KA1 RPS6KA2 RPS6KA3 RPS6KA4 RPS6KA5 RPS6KA6 RPS6KB1 RPS6KB2 RPS6KC1 RRAS RRAS2 SHC1 SOS1 SOS2 SRC SRF STAT1 STAT3 TAB1 TAB2 TGFB1 TGFB2 TGFB3 TGFBR1 TGFBR2 TIFA TLN1 TLN2 TNF TNFRSF13B TNFRSF17 TNFRSF1A TNFRSF1B TNFSF13 TP53 TRADD TRAF1 TRAF2 TRAF3 TRAF5 TRAF6 VRK2 YWHAB YWHAG YWHAH YWHAQ YWHAZ
